Source: Rummagene, which extracts columns of genes from supplementary tables. Genes are given as human symbols even where the study used another organism, and not in the table's order.

Genes (60): CMYA5 ID1 MEFV MID1 MID2 PML TRIM10 TRIM11 TRIM13 TRIM14 TRIM15 TRIM16 TRIM2 TRIM21 TRIM22 TRIM23 TRIM24 TRIM25 TRIM26 TRIM27 TRIM28 TRIM29 TRIM3 TRIM31 TRIM32 TRIM33 TRIM34 TRIM35 TRIM36 TRIM37 TRIM38 TRIM39 TRIM4 TRIM41 TRIM44 TRIM45 TRIM46 TRIM47 TRIM5 TRIM52 TRIM54 TRIM55 TRIM56 TRIM58 TRIM59 TRIM6 TRIM61 TRIM62 TRIM65 TRIM66 TRIM67 TRIM68 TRIM69 TRIM7 TRIM71 TRIM72 TRIM73 TRIM74 TRIM8 TRIM9
Column: pone.0142596.s002.xlsx-Sheet1-Supporting_information
Caption: family in these cell lines were measured by Q-PCR and analyzed by MEV software (**S1 Table**)  The profile for expression patterns of TRIM gene family in NSCLC cell lines.We selected four NSCLC cell lines including H1299, SPC-A1, A549 and H292. The human bronchial epithelial cell (HBE) was served as the control. The mRNA levels of TRIM gene family in these cell lines were measured by Q-PCR. The mRNA expression level of TRIM genes with cycle times ≥ 34 were determined to be undetected. TRIM17, TRIM40, TRIM42, TRIM43, TRIM48, TRIM49, TRIM50, TRIM51, TRIM63, TRIM60, TRIM64 and TRIM77 were undetected. Mean: average; SD: standard error; CT: cycle time.(XLSX)  Click here for additional data file

Paper: PMC4658198
